Source: Rummagene, which extracts columns of genes from supplementary tables. Genes are given as human symbols even where the study used another organism, and not in the table's order.

Genes (15): SH3BGRL COXFA4 IER5 PSMA4 ALDH5A1 BDKRB2 EHD2 SDHD MCM3 INPP5A IGFBP3 COL4A2 MAPK6 E2F3 FOXN3
Column: pone.0044919.s007.docx-0-Gene
Caption: miR-147a overexpression led to a highly disproportionate number of modulated cell cycle genes (p<10−15, **Table S1**)  List of forward and reverse primers used for cloning 3′UTR sequences in pSI-CHECKTM-2 (Promega) by cloning behind the Renilla luciferase in the XhoI and NotI restrictions sites.(DOCX)  Click here for additional data file

Genes (159): SSR1 SIGMAR1 KIF23 SNX2 ELFN2 TECPR2 SH3BGRL DIMT1 CDK6 TPBG FOXK2 XRCC1 MYD88 SH3GL1 MRPL36 HDAC4 SLC31A1 PTPRK HDGF EIF5 LASP1 TSPAN31 INPP5A RNF130 FERMT1 CEP57 CALM1 CCDC97 PHF19 AHCYL1 BLOC1S5 RAD23B DNASE1L1 ADGRG1 PPP1R2 SLCO3A1 RNF138 STK26 IGFBP3 VPS28 LHFPL2 TERF2IP IQGAP1 NUP210 TAPBP RHOT1 OSBPL8 EHD2 AHNAK2 HLTF ISCU ALDH5A1 TMEM185B RRP36 SPCS1 KHDRBS1 HNRNPDL SPRED2 C1orf116 CD24 BID KPNA6 XYLT2 DDOST CHMP4B HIPK2 NSF ATP1A1 GALNT1 KPNB1 CEP55 RBM47 SEPHS2 PODXL MRPS27 PRICKLE4 IL13RA1 COTL1 ATP11A RIC8A CBX1 SFXN2 LPGAT1 HSPA8 PAGR1 TTI1 PTPN11 ISOC1 METTL13 PPP1CC FAM3C LRRC8A TRIP13 FOXN3 RNF4 SDF2 MAP7D1 PSMA4 ZNF664 SCARA3 IER5 B4GALT5 ADIPOR2 RTN4 SUPT16H TRAF7 DYM MCM3 MCM8 CHST3 ANTXR1 BAG2 CD164 CCDC34 HSF1 CORO1C TYRO3 MYO10 MGLL CTDSPL VAPB PDXK HMGN2 FNDC3B ECHDC3 ARPC2 COL4A2 DCBLD1 NUP58 LEPROTL1 SRGAP2 GIT2 PAICS FOXF2 MRM2 WWC1 EEIG1 SRPK1 IARS1 HOXA1 EPB41L1 UBLCP1 COXFA4 SPARC MAPK6 CAPN2 NKAP BDKRB2 LHFPL6 EVL OSBPL9 SYT13 SLC44A1 EIF2S3 ARHGAP1 NCOA4 SRPRB EMD RHOG
Column: pone.0044919.s010.docx-0-Name
Caption: data were found in the opposite conditions (Figure 3A, list of predicted targets in **Table S4**)  Full list of the predicted targets transcripts down-regulated following hsa-miR-210, hsa-miR-147a or hsa-miR-147b overexpression in A549 cells. The transcripts predicted to be targets (seed 2–7 in 3′UTR) are highlited. Logarithm (base 2) of the average expression, logarithm (base 2) of the ratio of miR-210/miR-Neg and false discovery rate p-values using the Benjamini-Hochberg correction are represented. ID: correspond to RNG oligo IDs that give access to transcripts and probes annotations through our information system Mediante (http://www.microarray.fr:8080/merge/index).(DOCX)  Click here for additional data file

Paper: PMC3441733
